Paper: PMC12375023
Source: Rummagene, which extracts columns of genes from supplementary tables. Genes are given as human symbols even where the study used another organism, and not in the table's order.

Column: 41420_2025_Article_2705.nxml-Table_2-Substrates
Genes (14): PIK3C3, PCK2, HADHB, ACSL4, NSUN2, PCSK9, HADHA, APOC2, CPT2, ACSL1, GCLM, FASN, RUBCN, ARF1
